Paper: PMC11260364
Gene lists read by software from the paper's tables and supplementary files (Rummagene). Names were converted to human gene symbols, whatever the organism studied; row order is not kept.

Column: mmc1.docx-4-Target_gene
Genes (42): CHEK1, PRKCA, TP53, SKP1, JUN, GADD45A, ZMAT3, RAC2, CAMK2D, SLC39A4, PPP3CC, EFNB1, MMP7, CDKN1A, GADD45B, CCNG1, PTEN, RRM2, SNAI2, CSNK2A2, CSNK1E, GAPDH, CSNK2B, SESN2, RCHY1, WNT5A, CCND1, CCNB1, FOSL1, CCND2, SERPINE1, GTSE1, BBC3, PORCN, DKK1, BAX, DKK3, IGFBP3, ZEB1, TBL1XR1, MAPK9, PPP3CB
